Paper: PMC5894799
Source: Rummagene, which extracts columns of genes from supplementary tables. Genes are given as human symbols even where the study used another organism, and not in the table's order.

Column: main.nxml--Gene_symbol
Caption: in the identification of 696 RBPs with potential implications in cancer biology (Figure 1, **Table 1**)  Selected unorthodox cancer-linked RBPsCDKN2ACLTCIDH1EIF3EJUNMYH9ATP1A1NPM1POU5F1RPL5TFRCTPREZRYWHAEDEKCALRHIST1H4IPSIP1SF3B1HLA-AMYO5AKMT2CTOP1PHF6APOBEC3BTHRAP3SND1KTN1
Genes (28): APOBEC3B, ATP1A1, CALR, CDKN2A, CLTC, DEK, EIF3E, EZR, H4C9, HLA-A, IDH1, JUN, KMT2C, KTN1, MYH9, MYO5A, NPM1, PHF6, POU5F1, PSIP1, RPL5, SF3B1, SND1, TFRC, THRAP3, TOP1, TPR, YWHAE

Column: mmc4.xlsx-cancerRBPs-ENSEMBLID; mmc4.xlsx-cancerRBPs_with_STUDY_info-ENSEMBLID; mmc4.xlsx-Protein_info-ENSEMBLID; mmc4.xlsx-COSMIC_info-ENSEMBLID; mmc4.xlsx-OMIM_info-ENSEMBLID; and 1 more
Caption: Supplementary Table 1Cancer-linked, unorthodox RBPs. This table shows the intersection between RNA-binding proteins and cancer resource information. It also shows additional information and analyses as indicated in each individual spreadsheet
Genes (662): AARS1, ACAA2, ACAT1, ACIN1, ACO1, ADAR, ADARB1, ADD1, ADD3, AFDN, AFF4, AFP, AGO1, AGO2, AGO3, AHNAK, AIMP1, AKAP1, AKAP8, AKAP8L, ALDOA, ALKBH5, ANK3, ANKHD1, ANKRD17, ANP32A, ANP32B, ANXA11, ANXA2, ANXA7, APEH, APEX1, API5, APOB, APOBEC3B, APOBEC3C, AQR, ARCN1, ARF1, ARHGEF1, ARHGEF2, ARPC1B, ASCC3, ASS1, ATP1A1, ATP2A2, ATP5F1A, ATP5F1B, ATXN2, ATXN2L, BAG4, BASP1, BAZ1B, BCCIP, BCLAF1, BICC1, BMS1, BOP1, BST2, BTF3, BUD23, BYSL, BZW1, BZW2, C4BPA, CADM1, CALD1, CALR, CAPRIN1, CARHSP1, CASC3, CAST, CAT, CAVIN1, CCAR1, CCAR2, CCT3, CD44, CDC42EP4, CDC5L, CDK11A, CDK13, CDKN2A, CELF2, CEP43, CFL1, CGN, CHD3, CHMP4B, CHTOP, CLASP2, CLTC, CNBP, CNN1, CNN2, CNN3, CNOT1, CNOT12, CNOT4, CNOT9, CORO1A, CPEB4, CPNE3, CRKL, CRNKL1, CRYAB, CSE1L, CSNK1E, CSRP1, CTNNA1, CTNND1, CTTN, CXXC5, CYCS, DAP3, DBNL, DCD, DCN, DCTN2, DDX1, DDX10, DDX17, DDX18, DDX21, DDX31, DDX3X, DDX41, DDX42, DDX43, DDX47, DDX5, DDX50, DDX54, DDX6, DEK, DHX15, DHX29, DHX33, DIAPH1, DIDO1, DKC1, DNAJA1, DNAJC1, DNAJC21, DRC9, DROSHA, DSP, DST, DUSP9, DUT, DYNC1H1, DYNC1I2, DYNC1LI1, EDC4, EEF1A1, EEF1G, EEF2, EIF1AX, EIF2AK2, EIF2D, EIF2S1, EIF2S2, EIF3A, EIF3E, EIF4A1, EIF4A2, EIF4E, EIF4G1, EIF4G2, EIF4G3, EIF4H, EIF5, EIF5A, ELAC2, ELAPOR1, ELAVL2, ELOA, EML4, ENO1, ENSA, EPB41L2, EPPK1, ERP29, EWSR1, EXOSC9, EZR, F11R, FAM120A, FAM32A, FARSA, FARSB, FASN, FASTKD4, FAU, FBN1, FEN1, FIP1L1, FKBP1A, FLNA, FLNB, FMR1, FN1, FNDC3A, FSCN1, FUBP1, FUS, FXR1, G3BP1, GAR1, GAS2, GCN1, GDI2, GGCT, GIGYF2, GLRX3, GMPR2, GNL2, GNL3, GOLGB1, GRB2, GRN, GRWD1, GSPT1, GSTP1, GTF2E2, GTPBP1, GTPBP4, H1-0, H1-10, H1-2, H4C1, H4C2, H4C9, HDAC2, HDGF, HDLBP, HELZ2, HERC5, HLTF, HMGA1, HMGB1, HMGB2, HMGN2, HMGN5, HNRNPA0, HNRNPA1, HNRNPA2B1, HNRNPA3, HNRNPAB, HNRNPDL, HNRNPK, HSP90AA1, HSP90AB1, HSP90B1, HSPA5, HSPA8, HSPA9, HSPB1, HSPD1, HUWE1, IDH1, IDH2, IFI16, IFIT2, IFIT5, IGF2BP1, IGF2BP2, IGF2BP3, ISY1, JUN, KHDRBS1, KMT2C, KPNB1, KRT18, KTN1, LAMA2, LARP1, LARP4B, LAS1L, LASP1, LBR, LDHA, LGALS1, LGALS3, LIMA1, LIN28B, LIN7C, LMNA, LRP1, LRRC59, LSM1, LUC7L3, MACF1, MACROH2A1, MANF, MAP3K20, MAP4, MAPRE1, MARK2, MAT1A, MAT2A, MAZ, MECP2, MEPCE, METAP2, MEX3A, MEX3B, MEX3C, MKI67, MKRN2, MKRN3, MOV10, MRM3, MRPL28, MRPL3, MRPL41, MRPS30, MSI2, MSN, MTDH, MYBBP1A, MYH9, MYO18A, MYO5A, NAA15, NAA50, NAT10, NCOA5, NDRG1, NDRG2, NDRG4, NFX1, NHP2, NKAP, NME1, NMT1, NOA1, NOC2L, NOL7, NOL8, NOLC1, NOM1, NONO, NOP16, NOP2, NOP53, NOP56, NOVA1, NOVA2, NPM1, NQO1, NSUN2, NUCKS1, NUCLEOLIN, NUDT16L1, NUDT21, NUP42, NUSAP1, NXF1, OGN, OLA1, P2RX7, P4HB, PA2G4, PABPC1, PABPN1, PAICS, PARK7, PARP1, PATZ1, PAWR, PCBP1, PCBP2, PCBP4, PCDHGA9, PCSK9, PDCD11, PDCD6IP, PDIA3, PDLIM5, PDS5A, PEBP1, PEF1, PEG10, PELP1, PES1, PFN1, PHF6, PHGDH, PKM, PKN2, PLA2G1B, PLEC, PMS1, PNN, PNPT1, POLR2A, POLR2B, PPAN, PPHLN1, PPIA, PPIB, PPID, PPIE, PPIF, PPP1CC, PRDX1, PRDX3, PRKAR2A, PRKDC, PRKRA, PRMT1, PRPF40A, PRRC2C, PSIP1, PSMA4, PSMC1, PSMC2, PSMD4, PTBP1, PTBP2, PTBP3, PTPN1, PTPN12, PUM1, PUM2, PURA, QKI, RACK1, RAN, RANBP2, RBM10, RBM12, RBM14, RBM15, RBM15B, RBM19, RBM25, RBM39, RBM4, RBM42, RBM5, RBM6, RBM8A, RC3H1, RC3H2, RDX, RIDA, RNPS1, ROCK2, RP9, RPL10, RPL10A, RPL11, RPL12, RPL13, RPL13A, RPL14, RPL15, RPL18, RPL19, RPL21, RPL22, RPL23, RPL23A, RPL24, RPL26, RPL27, RPL27A, RPL28, RPL29, RPL3, RPL30, RPL31, RPL36A, RPL37A, RPL38, RPL4, RPL5, RPL6, RPL7, RPL8, RPLP0, RPLP2, RPN1, RPS10, RPS11, RPS12, RPS13, RPS14, RPS15, RPS16, RPS19, RPS19BP1, RPS2, RPS20, RPS23, RPS26, RPS27, RPS27A, RPS27L, RPS3, RPS3A, RPS4X, RPS5, RPS6, RPS7, RPS8, RPSA, RRP8, RRS1, RSL1D1, RTF1, RTN4, RTRAF, S100A4, SAFB, SAFB2, SAMSN1, SAP18, SAP30BP, SARNP, SART1, SART3, SBDS, SEC63, SECISBP2L, SEPTIN7, SERBP1, SF1, SF3B1, SF3B4, SFPQ, SLBP, SLC16A3, SLC25A5, SLC3A2, SLIRP, SLTM, SMC1A, SMG1, SMNDC1, SND1, SNIP1, SNTB1, SNW1, SON, SORBS1, SORBS2, SPAG9, SPEN, SPTAN1, SPTBN1, SPTBN5, SRP68, SRPK2, SRPRB, SRSF1, SRSF10, SRSF2, SRSF3, SRSF6, SSRP1, ST13, STK10, STRAP, STXBP1, SUMO1, SUMO2, SUPT16H, SUPV3L1, SYF2, TAGLN, TAGLN2, TARDBP, TBCA, TBL2, TCEA1, TCOF1, TCP1, TDRD3, TENT4B, TES, TFRC, THRAP3, TIA1, TIAL1, TLN1, TMEM214, TMPO, TMSB4X, TNRC6A, TNRC6B, TNS1, TOP1, TOP2A, TPD52L2, TPR, TPT1, TPX2, TRAP1, TRIM25, TRIM28, TRIM71, TRIP6, TUT4, TWF2, TXN, TXNDC5, U2AF1, U2AF2, UBA1, UBAP2, UBC, UBE2I, UBE2L3, UBE2M, UBE2N, UBFD1, UBQLN1, UCHL5, UNK, UPF1, USO1, USP10, UTP11, UTP14A, UTP20, VCP, VIL1, VIM, VIRMA, WDR6, XRCC5, XRCC6, XRN1, YAP1, YARS1, YBX1, YBX2, YBX3, YTHDC2, YTHDF2, YWHAB, YWHAG, YWHAZ, ZC3H13, ZC3H15, ZC3H8, ZC3HAV1, ZCCHC8, ZFP36, ZFP36L1, ZFP36L2, ZFR, ZMAT3, ZNF207, ZNF346, ZNF385A, ZNF622, ZNF638, ZYX

Column: mmc4.xlsx-Non-cancer_RBPs-ENSEMBLID
Genes (628): A1CF, ABCE1, ABT1, ACO2, ADARB2, ADK, AHCYL2, AKAP17A, ALDH18A1, ALDH6A1, ALDH7A1, ALDOC, ALG13, ALYREF, APOBEC3F, ARL6IP4, ATP5F1C, BRIX1, BUD13, C11orf68, C12orf43, C14orf93, C1orf35, C1orf52, C2orf15, CACTIN, CACYBP, CAND1, CANX, CC2D1B, CCDC124, CCDC137, CCDC43, CCDC47, CCDC59, CCDC86, CCDC9, CCDC9B, CCT2, CCT4, CCT6A, CDC40, CDV3, CEBPZ, CELF1, CFAP20, CFAP65, CHCHD1, CHCHD3, CHD2, CHERP, CHLSN, CIRBP, CISD1, CISD2, CKAP4, CLK3, CLNS1A, CMSS1, CNDP2, COA6, COL14A1, COPB1, COPG1, CPEB3, CPLX2, CPSF4, CPSF6, CPSF7, CS, CSDE1, CSTB, CSTF1, CSTF2, CSTF2T, CSTF3, CWC15, DARS1, DARS2, DAZAP1, DBI, DBR1, DBT, DCAF13, DDX23, DDX27, DDX28, DDX39A, DDX46, DDX49, DDX51, DDX55, DDX56, DDX60L, DHCR7, DHX30, DHX34, DHX38, DHX57, DHX8, DHX9, DIMT1, DLAT, DLD, DMGDH, DNAJB12, DNAJC2, DNM1, DNTTIP2, DUS3L, DUSP11, DYNC2H1, DZIP3, EBNA1BP2, EBP, EDF1, EFTUD2, EIF1, EIF1B, EIF3B, EIF3C, EIF3D, EIF3G, EIF3H, EIF3I, EIF3J, EIF3L, EIF4A3, EIF4B, EIF4E2, EIF4ENIF1, EIF5B, ELAVL1, ELOF1, EPB41, EPRS1, EPS8L3, ERAL1, ERH, ERI3, ESF1, ESRP2, ETF1, EXOSC10, EXOSC2, EXOSC6, FADS2, FAM120C, FAM133B, FAM50A, FASTKD1, FASTKD2, FASTKD3, FASTKD5, FBRSL1, FCF1, FDPS, FKBP2, FKBP3, FKBP4, FLYWCH2, FNDC3B, FSAF1, FTSJ3, FUBP3, FXR2, FYTTD1, G3BP2, GANAB, GEMIN5, GFM1, GNE, GNL3L, GOLGA4, GOT2, GP2, GPATCH4, GPATCH8, GPR161, GRSF1, GSPT2, GTF2F1, GTPBP10, H1-3, H1-4, H1-5, HABP4, HADH, HADHB, HARS2, HEATR1, HEATR6, HELZ, HIBADH, HMGB3, HNRNPC, HNRNPD, HNRNPF, HNRNPH1, HNRNPH2, HNRNPH3, HNRNPLL, HNRNPM, HNRNPU, HNRNPUL1, HNRNPUL2, HOXB6, HSD17B10, HSPE1, HTATSF1, IBA57, ILF2, ILF3, IMMT, IMP3, IPO4, IPO5, IREB2, ISG20L2, KCTD12, KHDRBS3, KHSRP, KIF1C, KNOP1, KPNA2, KRI1, KRR1, KYAT3, LARP1B, LARP4, LARP7, LDHB, LLPH, LMF2, LRPPRC, LRRC47, LSM14B, LSM3, LSM4, LSM6, LSM8, LTA4H, LUC7L, LUC7L2, LYAR, MAGOH, MAGOHB, MAK16, MAP1B, MAP2, MBNL1, MBNL2, MBNL3, MCAT, MCRIP2, MDH1, MDH2, METTL16, METTL8, MEX3D, MFAP1, MGST1, MKRN1, MMAA, MPHOSPH10, MRPL1, MRPL10, MRPL11, MRPL13, MRPL14, MRPL15, MRPL19, MRPL2, MRPL20, MRPL21, MRPL22, MRPL24, MRPL27, MRPL32, MRPL34, MRPL37, MRPL39, MRPL4, MRPL40, MRPL42, MRPL43, MRPL44, MRPL51, MRPL54, MRPL9, MRPS10, MRPS11, MRPS14, MRPS15, MRPS18A, MRPS18C, MRPS21, MRPS23, MRPS24, MRPS26, MRPS28, MRPS31, MRPS35, MRPS5, MRPS7, MRPS9, MRTO4, MSI1, MTCL1, MTERF1, MTHFD1, MTHFSD, MTIF2, MTO1, MTPAP, MTREX, MTRF1, MYEF2, MYH14, NAF1, NAP1L1, NARS1, NBPF14, NCBP1, NCBP2, NCBP3, NDUFS6, NDUFV3, NGDN, NGRN, NIFK, NIP7, NKRF, NLRP11, NMD3, NOC3L, NOC4L, NOL10, NOL11, NOL6, NOP14, NOP58, NOP9, NOSIP, NPM3, NSA2, NSFL1C, NSRP1, NSUN5, NTPCR, NUFIP2, NVL, OASL, OTUD4, PABPC1L, PABPC4, PABPC4L, PAFAH1B3, PAIP1, PARP12, PATL1, PC, PCBP3, PCNP, PDAP1, PDIA2, PDIA4, PGRMC1, PHF10, PHF3, PHF5A, PIN4, PNISR, PNO1, POLDIP3, POLR1G, POLRMT, POP1, POP7, PPIG, PPIL4, PPRC1, PRP4K, PRPF3, PRPF38A, PRPF38B, PRPF6, PSPC1, PTCD1, PTCD2, PTCD3, PTDSS1, PTRH1, PUM3, PURB, PURG, PUS1, PUS7, PWP2, PYM1, R3HDM1, R3HDM2, RADX, RALY, RALYL, RAMAC, RARS2, RAVER1, RAVER2, RBBP5, RBBP6, RBM12B, RBM22, RBM24, RBM26, RBM28, RBM3, RBM33, RBM34, RBM38, RBM45, RBM47, RBM4B, RBM7, RBMS1, RBMS2, RBMS3, RBMX, RBMX2, RBMXL1, RBPMS, RCC1L, REPIN1, RIMS1, RNF10, RPF1, RPF2, RPGR, RPL18A, RPL32, RPL35, RPL35A, RPL36, RPL7L1, RPP25, RPP25L, RPP30, RPRD2, RPS15A, RPS21, RPS24, RPS28, RPUSD2, RPUSD3, RPUSD4, RRBP1, RRP1, RRP12, RRP1B, RRP36, RRP7A, RRP9, RSL24D1, RSRC2, RTCA, RTCB, S100A16, SAMD4A, SAMD4B, SARS1, SCAF11, SCAF4, SCAF8, SCAMP2, SCG3, SDAD1, SEC23IP, SEC31A, SEC61A1, SEC61B, SEC62, SECISBP2, SELENOH, SEPTIN11, SERPINH1, SF3A1, SF3A2, SF3A3, SF3B2, SF3B6, SHFL, SLC25A11, SLC25A48, SNRNP200, SNRNP40, SNRNP70, SNRPA, SNRPA1, SNRPB, SNRPC, SNRPD1, SNRPD2, SNRPD3, SNRPG, SNU13, SPATS2, SPATS2L, SPOUT1, SRBD1, SREK1, SRFBP1, SRP14, SRP19, SRP54, SRP72, SRPK1, SRPRA, SRRM1, SRRM2, SRRT, SRSF11, SRSF12, SRSF4, SRSF5, SRSF7, SRSF8, SRSF9, SSB, SSR1, STAU1, STAU2, STIP1, STRBP, STX18, STX7, SUB1, SUCLG1, SUCO, SUGP1, SUGP2, SUPT5H, SUPT6H, SYNCRIP, SYNE1, TACO1, TARS1, TASOR, TBL3, TCERG1, TECR, TEFM, TENT5A, TFAM, TFB1M, TFB2M, THUMPD1, TKT, TMA16, TMED10, TMEM263, TNPO1, TOP3B, TRA2A, TRA2B, TRIM56, TRMT1, TRMT10A, TRMT10C, TRMT1L, TRMT2A, TRMT6, TRNAU1AP, TRUB1, TRUB2, TSFM, TSLIG3A, TSLIG3B, TSNAX, TSR1, TUFM, TUT7, U2SURP, UBAP2L, UBE2O, UBTF, UPF3B, URB1, URB2, USP36, UTP15, UTP18, UTP23, UTP25, UTP3, WBP11, WDR3, WDR33, WDR36, WDR43, WDR75, XIRP1, XPO5, XRN2, YARS2, YLPM1, YTHDF1, YTHDF3, ZC3H10, ZC3H11A, ZC3H14, ZC3H18, ZC3H4, ZC3H7A, ZC3H7B, ZCCHC17, ZCCHC24, ZCCHC3, ZCCHC7, ZCCHC9, ZCRB1, ZFC3H1, ZNF106, ZNF326, ZNF579, ZNF598, ZNF768, ZNFX1, ZRANB2

Column: mmc4.xlsx-Mouse_RNA-IC_RBDmap_examples-Unnamed_0
Genes (20): ACO1, CAT, EZR, GLRX3, HSP90AA1, HSP90AB1, HSP90B1, IDH1, IDH2, MSN, PRDX3, RDX, SFN, TXN, YWHAB, YWHAE, YWHAG, YWHAH, YWHAQ, YWHAZ
